Paper: PMC11584349
Gene lists read by software from the paper's tables and supplementary files (Rummagene). Names were converted to human gene symbols, whatever the organism studied; row order is not kept.

Column: CNS-30-e70131-s001.docx-1-Gene_symbol
Genes (9): SH3RF1, DCAF5, MYO1F, APAF1, CTBP1, SPG21, VDAC2, RABGAP1L, FAM120A
